Paper: PMC5558925
Source: Rummagene, which extracts columns of genes from supplementary tables. Genes are given as human symbols even where the study used another organism, and not in the table's order.

Column: supp_gad.299958.117_Supp_Table_S1.xlsx-R1881_UP_mTOR_AR_bound-Unnamed_12
Caption: Supplemental Material
Genes (12): PPARG, CEBPB, FOXO1, PPARGC1A, STAT3, MYC, TP53, PPARGC1B, FOXO4, SREBF1, HIF1A, AR

Column: supp_gad.299958.117_Supp_Table_S1.xlsx-mTOR-targeted_gene_signature-mTOR-targeted_gene_signature_662_genes
Caption: Supplemental Material
Genes (635): TMEM17, ARGLU1, TMEM106B, TMEM192, IGSF3, GPAM, SIAH1, PPIE, CHD1, NOTCH3, PRR16, VPS4B, SLC31A2, EPHB4, MPZL2, CXXC1, GPNMB, IFRD1, CDC42, RCOR3, OGG1, TSEN15, DYNLT3, CCNQ, NUP160, TUB, ASS1, LRRC8D, YPEL1, FCSK, RRP15, DENND11, AHI1, KIAA0586, ZDHHC11, ZNF621, MYO6, GSDME, ALOX15, WDR91, PRRT3, CRLS1, SNAPC5, TFIP11, CEP43, PRR5, TRIM8, CRTAP, FDFT1, PNLIP, RPS23, CCM2, FAM184A, RALGAPA1, KCNG3, NAAA, AVL9, CYP11A1, ATP2C1, MEMO1, GPBP1, ARHGAP28, GPSM1, ZNF302, EIF4A2, MATR3, METAP1, OSTC, SBK1, MAP4K1, LARP6, CDCP1, LRRC37B, PPM1E, GLYATL2, SEPTIN5, ABR, SH3BP4, ZNF25, SPAG16, CLSTN1, BNIP3, TMEM141, IFI27L2, CINP, RAB3GAP1, PSIP1, INF2, TERF2, TMEFF2, ZSWIM5, ST3GAL4, ALAS1, AP2S1, SIAH2, PGLS, SPATA18, PDCD10, EXOSC3, CLGN, HECTD1, RAB3GAP2, IQCB1, GTF2A2, PPFIA2, MYBPC1, SLC25A13, SIX4, PUM1, CIRBP, DCAKD, BTG2, ZFP90, SERTAD2, PPP2R2A, SLC39A8, ZP3, EIF3H, MYRIP, GDF15, LGALS8, RBM5, BACE1, HEBP1, RFESD, IL10RB, ZDHHC9, TICAM1, NUMA1, PHF14, RELN, GCNT2, ZNF268, PHF3, SLC15A2, RGS17, GSPT1, TWSG1, STYK1, RPS6KB2, JMJD1C, EPHA3, CAPRIN1, RPL32, ITM2C, RGS10, RTL6, ANKIB1, IGSF5, ZNF33B, CRTC3, PNCK, CNIH4, ZNF319, MRPL17, TMC6, LLPH, TRMT61A, KCNRG, JADE3, TSLIG1, SMC3, SMARCE1, MTA1, RPRD2, WDFY2, RNF220, FAM43A, EYA3, ERBB3, AP1B1, CCDC107, IDE, C2CD5, CYP2J2, ATP5MG, ANKRD13A, VRK3, MRPS35, AGTRAP, SFT2D1, XPNPEP1, DHX37, DDX42, ALDH4A1, BSDC1, ENC1, ZNF277, PHLDA3, CPE, SLMAP, TSPO, RPS24, KLHL5, EIF3G, AMACR, KMT5A, OSTF1, RPN1, FBXO28, RAB29, RIOX2, AHNAK, SPTLC1, EFNA1, MANSC1, TMEM45B, TMEM98, SPIRE1, TARS2, CYP2U1, ARFGEF2, MSTO1, UBIAD1, ACYP2, EPB41L5, MZF1, GRAMD1A, P4HA2, TASP1, MRPS12, ZNF146, EPS15L1, ZNF358, PAFAH1B1, SLC25A16, ELOC, KDM3B, CD46, SVIL, TMEM116, IQGAP2, SNTB2, IP6K1, GLO1, CSMD1, RPL9, KRABD3, ADRB2, NFXL1, SLC29A2, PBX3, PLEKHB2, PCMTD2, ERCC6L, RAB2A, GOLPH3L, USPL1, TAPT1, CDC42EP3, ZMYM4, KLF11, SORBS3, NRP1, ASB7, PMM2, OGA, LDOC1, ADAP2, TMEM14B, SETDB1, PSMD8, ZDHHC8, PCGF2, COQ8B, ZNF618, RBM23, MRPL11, PSEN2, SENP6, PRKCD, LEMD3, PABPN1, RAB17, ZNF10, SPRED1, CFAP36, SEMA3B, GEMIN8, TUG1, NUP153, RBM25, COASY, ID3, CD24, CDKN2D, ZFAND1, MANEAL, LRPAP1, IQCK, H2AZ1, ZNF517, UBE2E3, TXN, ATP9A, SNX30, FAM76B, ADNP, LETM1, TMEM14C, DHRS7, ICE2, DIPK1A, PRUNE2, ZBTB34, CYB5R4, PLCB4, ATG4A, GLG1, PCM1, CD163L1, P4HTM, HK2, SF3A2, NCOR2, NUDT16, NSDHL, CCDC15, ERCC1, TMX4, RABGGTB, MAF, IDS, ADH1A, NCOA3, HABP4, PTS, AIG1, IMP3, PCBP2, PDS5A, PRKACB, RTN1, ATP6V1C1, NUDT18, DAD1, CFAP70, SLC12A2, GTF2E2, LZTR1, MRPL32, SF3B5, UBQLN2, ATP1B3, SLTM, ZNF337, POLR1E, INTU, ZNF689, NCOA1, USP42, CDKN2B, TMEM209, BAZ2B, STK4, RBKS, RNF130, NCOA5, HMGB2, NPEPL1, MRPS18A, ARHGAP45, NAP1L3, JAK2, TCF12, CDC42EP4, RBM47, PPP2R2C, CTDSP2, HNRNPH3, UBL3, FAM171A1, CFL1, THRA, N4BP2L2, BRWD1, LTA4H, DYNLT2B, RCAN1, MALL, PFN2, MVB12B, MFSD6, ZNF512, FOXJ3, SPG21, MAP4K5, SLC37A4, DYNLRB1, RIT1, RSBN1L, CPLX1, KLHL28, ITPRIP, ST3GAL1, TPD52, PHC1, SOX4, RAVER2, PHF12, ADRM1, H2AC6, FXR1, PRAC1, TOMM40, PHIP, MBD2, ATXN1, YDJC, PTTG1IP, SLC41A3, ACSM3, FADS1, ARRDC2, KRT19, BCOR, INSIG1, ZNF629, TERF1, ARNT2, GCLC, PLPP3, STAG2, ACSS2, FAM117B, ZMAT3, PLEKHB1, PIGA, PPP2CB, TLE3, XYLB, CIB1, PHB1, CSNK1E, UCHL3, IRX4, ULK1, VPS41, NOTCH2, STEAP2, ALCAM, USP11, ANXA1, CYB5R3, SEC23IP, LETMD1, DNAJC19, CDC37, RB1CC1, ZSWIM4, ISCU, SEC22C, FBXO15, CSNK1G1, ITGA3, PDCD6IP, ASL, HMGCS1, HOPX, ZMYND11, IQCN, ADAR, AK2, MAP3K1, NDUFV3, CCDC59, LSM5, CCDC93, UBE2J1, COQ10B, GOSR2, ANKRD13C, SP4, LNPEP, ACACA, GSR, NETO1, ERI2, LACTB2, HDGFL3, PKNOX2, LIMS1, PTPRK, SKIC3, EBAG9, LCP1, CHKA, CDKN2C, ANKRD39, SPPL2A, SKI, GUSB, TMEM109, TBCA, HS1BP3, SLC25A26, BLVRB, GGCT, SLC16A9, WDR27, PLEKHF1, MKRN1, BTF3, KLHDC9, P4HA1, PRPS1, TP53TG3, RSPRY1, DCUN1D4, ACTG2, ASAP2, ENPP4, SERPINE2, ZNF266, CYB5D2, FASN, TRIM61, ZNF467, PAM, PELI2, TTLL3, RPL22L1, SLC5A6, PPIL3, ZNHIT6, CCDC92, MYLIP, FNBP4, CREBBP, KPNA4, APOOL, SINHCAF, LAMA1, ZZZ3, LSM10, UCHL5, CHCHD4, BCLAF1, ADH1C, MAPK1, ZMYND15, RPL29, SHOC2, POLE4, PNPLA7, RNF146, JPH1, FOXP1, AP1S2, RAB27A, SRPRB, H2BC11, TRIM37, ABCG1, YWHAQ, LAMA5, SIRT5, DDX18, SCML1, CD2BP2, YRDC, MAP1B, MACROD1, IMPA2, TMED3, WDR70, VEGFA, PHF21A, RBM6, CGGBP1, PTBP2, ZNF682, RPS4Y2, DYRK1A, RCBTB2, CAMLG, USP15, MCOLN1, IRF2BP2, FOXD1, ADAM7, FECH, CYRIB, ELMO1, ADGRG6, TBX3, F2RL1, BBS7, GLRX2, TATDN1, CDC42SE1, FAM149B1, CMAS, CRBN, VPS37D, CHD9, GSK3B, CAP2, PDXDC1, TSC22D3, MAPKAP1, KLHL35, SLC71A2, UBA5, GPATCH2, GRK4, MIDN, OGT, ACLY, TSPAN17, NLGN1, ELOVL1, TXNDC17, MATCAP2, PNKD, CAB39L, NAT1, DPP7, GPRASP2, SLC30A1, NXPH4, ATP5PF, DNALI1, PRKAR2A, NRG4, TMEM41B, SH3GLB2, CCNY, EXOC1, GNPDA2, NT5DC3, ANK3, MMUT, NISCH, MCM8

Column: supp_gad.299958.117_Supp_Table_S1.xlsx-mTOR-targeted_gene_signature-Shortened_mTOR-targeted_gene_signature_24_genes
Caption: Supplemental Material
Genes (24): ACSM3, YDJC, PPP2CB, FECH, GTF2A2, STEAP2, IDE, PDCD6IP, NAAA, PRR16, GDF15, SLC15A2, PPP2R2A, ZMAT3, ACACA, FOXD1, AIG1, CD46, CTDSP2, ZMYM4, ACLY, RAB17, SIAH1, TBX3
